Source: Rummagene, which extracts columns of genes from supplementary tables. Genes are given as human symbols even where the study used another organism, and not in the table's order.

Genes (5): GDF1, KALRN, LRP6, MEF2A, RYR2
Column: 12887_2023_Article_4377.nxml--Gene
Caption: Second-degree atrioventricular block was found in two patients by ECG and Holter monitor (Fig. **1**)  Whole-exon sequencingRYR2c.944 C > T (p.P315L) exon7GDF1LRP6NegativeMEF2AKALRN

Paper: PMC10617201
